Gene lists read by software from the paper's tables and supplementary files (Rummagene). Names were converted to human gene symbols, whatever the organism studied; row order is not kept.

Genes (7): CNTN5, DENND4C, ETV7, MDGA1, RBFOX3, THRB, TUSC3
Column: AUR-13-369-s001.docx-0-Gene
Caption: the top hits were in genes implicated in ASD, ADHD, or other neurodevelopmental disorders [**supplementary material**]  Supplementary Table S1: Top 10 SNPs in the discovery GWAS, comparing the original GWAS and the GWAS with the updated pedigree  Click here for additional data file

Paper: PMC7078922
